Paper: PMC3572711
Source: Rummagene, which extracts columns of genes from supplementary tables. Genes are given as human symbols even where the study used another organism, and not in the table's order.

Column: v1.xml-Table_2-Gene
Genes (12): BMP2 BMP4 CDH1 DIP2B DUSP10 EIF3H GREM1 LAMA5 MYC POU2AF1 RHPN2 SMAD7
